Gene lists read by software from the paper's tables and supplementary files (Rummagene). Names were converted to human gene symbols, whatever the organism studied; row order is not kept.

Genes (10): BOLA1, GNAS, H2AC1, H2AC20, H2AC21, H2BC1, H2BC21, H2BW1, H2BW2, HCCS
Column: v1.xml-Table_1-Gene

Paper: PMC3653411
